Paper: PMC12580880 (part 16 of 20)
Source: Rummagene, which extracts columns of genes from supplementary tables. Genes are given as human symbols even where the study used another organism, and not in the table's order.

Column: CAS-116-3066-s002.xlsx-Endothelial_Up_share_genes-Gene_symbol
Genes (1681): A2M AAK1 ABCA1 ABCD4 ABCG4 ABHD10 ABHD2 ABI3 ABLIM3 ACAD10 ACADL ACKR1 ACOT9 ACSL5 ACTL10 ACVRL1 ADAM28 ADAMTS1 ADAMTS12 ADAMTS14 ADAMTS15 ADAMTS18 ADAMTS2 ADAMTS4 ADAMTS9 ADAP2 ADARB2 ADCK2 ADCY2 ADCY4 ADD2 ADGRB3 ADGRF5 ADGRG1 ADGRG4 ADGRL2 ADGRL3 ADGRL4 ADH1C ADM5 ADORA2A ADRB1 ADRB2 AFAP1 AFAP1L1 AFF1 AFMID AGL AGO3 AGTR1 AHCTF1 AIDA AIF1 AIF1L AIRE AK3 AKAP12 AKAP19 AKTIP ALDH1L1 ALKBH6 ALOX5AP ALPK1 AMACR AMDHD1 AMER1 AMOTL1 ANGPT2 ANGPTL2 ANGPTL4 ANKH ANKRD33B ANKRD40 ANO4 ANO6 ANTXR2 ANXA6 AOAH AOC3 AP3S2 APBB1IP APOL3 APOLD1 AQP1 ARAP3 AREG ARFGEF1 ARG2 ARHGAP10 ARHGAP15 ARHGAP17 ARHGAP23 ARHGAP29 ARHGAP31 ARHGAP42 ARHGAP6 ARHGDIB ARHGEF12 ARHGEF15 ARHGEF3 ARHGEF7 ARID5B ARIH2 ARK2N ARL13B ARL5A ARMCX6 ARMH4 ARPP19 ARRDC2 ART4 ASAP1 ASCC1 ASIP ASPH ASXL1 ATAD1 ATF6B ATG2B ATG4A ATOSA ATP10A ATP10D ATP11A ATP11B ATP1A2 ATP2B4 ATP8B3 ATPAF2 ATXN7 AVPI1 AVPR2 AZI2 B3GAT2 BAALC BACH1 BCAP29 BCAR1 BCAR3 BCL2 BCL2L1 BCR BDKRB1 BEND6 BHLHE40 BICD2 BIRC6 BIVM BLOC1S6 BMAL2 BMP1 BMP2 BMP6 BMPER BMPR2 BMX BNIP3L BOD1L1 BOLA1 BRD4 BTBD19 BTBD7 BTK BTNL9 C10orf143 C11orf68 C11orf96 C14orf180 C15orf62 C1GALT1 C1QA C1QB C1QC C1QTNF1 C1orf162 C1orf21 C1orf35 C2CD2 C2CD4C C2orf68 C3AR1 C3orf80 C5AR1 C6orf136 C6orf163 C8orf88 CA4 CADM2 CALCOCO2 CALCRL CALHM5 CALML4 CAMK2D CAMKK1 CAMSAP1 CAMSAP2 CANT1 CAPN11 CAPN2 CARHSP1 CARMIL1 CASK CASKIN2 CASP3 CASS4 CAST CAV1 CBFA2T3 CBLN3 CBY1 CBY3 CCDC25 CCDC3 CCDC50 CCDC66 CCDC77 CCDC80 CCDC85A CCDC93 CCL13 CCL19 CCL21 CCL3 CCN5 CCND2 CCND3 CCNY CCR1 CCR2 CCR5 CCRL2 CCS CD163 CD164 CD209 CD248 CD300A CD300C CD300LG CD302 CD33 CD36 CD46 CD47 CD53 CD58 CD59 CD68 CD69 CD7 CD74 CD93 CD99L2 CDA CDADC1 CDAN1 CDC37L1 CDC42BPB CDC42EP1 CDC42EP2 CDC42EP3 CDC73 CDH5 CDK14 CDKL1 CDPF1 CDR2 CDS2 CEACAM19 CEACAM21 CEACAM4 CELF1 CEMIP2 CEP350 CEP57 CEP68 CEP70 CEP95 CERCAM CERK CERS1 CERS6 CES2 CFL2 CHD4 CHIC1 CHMP1B CHMP3 CHPT1 CHRD CHST1 CHST11 CHST12 CHST3 CHST7 CHSY1 CHSY3 CLASP1 CLDN23 CLDN5 CLDND1 CLEC12A CLEC4E CLEC4G CLEC7A CLIC4 CLIP1 CLMP CLN8 CLOCK CLSTN3 CMA1 CMIP CMKLR1 CMPK1 CNPY4 CNR1 CNST CNTFR CNTLN COIL COL15A1 COL18A1 COL1A1 COL1A2 COL25A1 COL3A1 COL4A1 COL5A2 COMMD3 COMMD7 COPS7B COQ6 CORO1A CORO6 COX7A1 COXFA4L2 CPED1 CPM CPNE2 CPNE8 CPTP CPXM1 CR1 CREBBP CRHBP CRIM1 CRIP2 CRK CRKL CRTC3 CRYBB1 CRYGN CSDE1 CSF1R CSF2RA CSF3R CSGALNACT2 CSNK1G3 CSNK2A2 CSPG4 CST7 CTBP2 CTNNAL1 CTSA CTSC CTSG CTSK CTSS CTTNBP2NL CX3CR1 CXCL12 CXCR1 CXCR4 CYBB CYP2R1 CYP3A5 CYP4B1 CYP7A1 CYSLTR1 CYTH4 CYTL1 DAAM1 DAAM2 DAB1 DAB2 DAPK1 DBF4B DCLRE1A DCP1A DCTN4 DCUN1D3 DCUN1D4 DDI2 DDIT4 DDX25 DDX5 DECR2 DENND3 DENND4A DENND5A DEPDC4 DEPP1 DGKH DHDH DIO3 DIP2B DIPK2B DIS3L DLC1 DLG1 DLGAP4 DMAC2L DMAP1 DNAJC21 DNAJC9 DNM3 DOC2B DOCK4 DOCK6 DOCK9 DOK2 DOK6 DOLPP1 DPY19L1 DPYD DPYSL2 DRAM1 DRAM2 DRP2 DSE DSTN DSTYK DUSP3 DUSP5 DUSP7 DYNC1I2 DYNC1LI2 DYNC2I1 DYNLT3 DYNLT5 DYRK2 DYRK4 E2F3 ECE1 ECI2 ECSCR EDEM3 EDIL3 EDNRB EFCAB14 EFEMP2 EFNB1 EFNB2 EGFL7 EHD2 EHD4 EIF2AK4 EIF4EBP2 EIF4G2 ELK4 ELMO1 EMILIN3 EMP1 ENG ENPEP ENPP2 ENPP4 EP300 EPAS1 EPB41L3 EPB41L4A EPS15 EPS8 ERAP1 ERCC2 EREG ERFE ERG ERGIC3 ERO1A ERRFI1 ESAM ESYT2 ETS1 ETV3 EXOC3L4 EXOC5 EXT1 F10 F13A1 F2RL3 FABP5 FADS3 FAM110D FAM124B FAM168B FAM177A1 FAM185A FAM199X FAM20B FAM219A FAM43B FAM50B FAM89A FAM90A1 FAM91A1 FBF1 FBLN5 FBXL5 FBXL7 FBXO11 FBXO31 FBXO42 FBXO7 FBXW11 FBXW7 FCER1A FCER1G FCGR2A FCGR2B FCGR2C FCGR3A FCGR3B FCGRT FCN1 FCN3 FCSK FERMT2 FERMT3 FFAR3 FGD2 FGD4 FGD5 FGF10 FGF11 FGF2 FGF22 FGFBP2 FHIP2A FHL1 FHL2 FHL5 FIBIN FIBP FILIP1 FITM2 FKBP10 FKBP5 FKBP9 FLI1 FLNA FLOT1 FLT1 FMNL2 FMNL3 FMO3 FN1 FNDC3B FNIP2 FOLR2 FOSL2 FOXJ2 FOXJ3 FOXK2 FOXO1 FOXO3 FOXO3B FPR1 FRMD4A FST FSTL3 FURIN FUT1 FUT8 FYN FZD2 FZD4 G2E3 GAB2 GALK1 GALNT10 GALNT15 GALNT18 GAN GAPT GAPVD1 GARRE1 GAS2L1 GASK1A GBGT1 GBP4 GCNT1 GCOM1 GDF1 GDPGP1 GFPT2 GFRA2 GGT5 GHR GIMAP1 GIMAP1-GIMAP5 GIMAP4 GIMAP5 GIMAP6 GIMAP7 GIMAP8 GINM1 GIT1 GJA4 GJA5 GLDN GLE1 GLIS2 GLS GLT8D1 GLTP GLUL GMFG GNA13 GNAI1 GNAI2 GNAQ GNB4 GNG11 GNG12 GNG2 GNGT2 GNS GOLGA8A GOLGA8B GOLGA8M GOLGB1 GOLIM4 GPATCH8 GPBAR1 GPER1 GPM6B GPNMB GPR142 GPR146 GPR157 GPR17 GPR173 GPR183 GPR34 GPR4 GPRC5A GPX7 GRAP GRAPL GRB10 GRK5 GRPEL2 GSE1 GSK3B GSN GSTA4 GTF2A1L GTF2IRD1 GTF2IRD2 GXYLT1 GZMB HACE1 HAPLN2 HAPLN3 HCK HCLS1 HCST HDDC3 HDGF HDGFL3 HDIP1 HEATR5A HECW2 HEG1 HELZ HERC1 HES5 HEY1 HHEX HHIP HIF3A HINFP HIPK1 HIPK2 HIPK3 HLA-DMA HLA-DMB HLA-DOA HLA-DPA1 HLA-DPB1 HLA-DRA HLA-E HLX HMBOX1 HMGB2 HNRNPH3 HOOK3 HOXD3 HOXD4 HPCAL1 HPGD HRC HSD3B7 HSPG2 HTRA1 HYCC1 HYCC2 IAH1 ICAM2 ICMT ID1 ID3 IER3 IER5L IFITM1 IFITM2 IFITM3 IFNGR1 IGF1R IGF2R IGFBP4 IGFBP5 IGFBP7 IGLON5 IGSF6 IL10RA IL12A IL13RA1 IL15 IL16 IL18R1 IL18RAP IL1R2 IL21R IL2RA IL32 IL33R IL3RA IL6ST ILK INSYN2B INTS7 IP6K3 IQCJ-SCHIP1 IQGAP1 IRF2BP2 ITCH ITGA1 ITGA10 ITGA4 ITGA6 ITGA9 ITGAM ITGB1 ITGB2 ITM2A ITPRIP IZUMO1 JAG1 JAGN1 JAK1 JAK2 JCAD JRK KALRN KANK2 KANK3 KAT6A KCMF1 KCNB1 KCTD10 KCTD11 KCTD12 KCTD18 KDM4A KDM5A KDSR KIAA0040 KIF13B KIF17 KIF19 KIF5B KIRREL1 KL KLF13 KLF15 KLF2 KLF3 KLF7 KLF9 KLHL11 KLHL36 KLHL5 KLKB1 KLLN KMT2C KRT222 KTN1 LAMA2 LAMB1 LAPTM5 LASP1 LATS2 LCN10 LCN6 LCP2 LDB2 LDLRAD2 LDLRAP1 LEFTY1 LGALS1 LGALS3BP LGALSL LGI4 LHCGR LHX6 LIF LILRA1 LILRA5 LILRA6 LILRB3 LILRB4 LILRB5 LIMS2 LIN7A LIN7B LIN7C LIPE LMAN2L LMBR1 LMBRD1 LMCD1 LMO3 LMOD1 LMTK2 LNPEP LONRF1 LONRF3 LOXHD1 LOXL2 LPIN1 LPL LRCH1 LRCH2 LRMDA LRP1 LRP6 LRRC32 LRRC3B LRRC8A LRRC8C LRRFIP1 LRRFIP2 LRRN3 LRRTM2 LSM14A LSM2 LST1 LUZP1 LYL1 LYST MACO1 MACROD1 MAFK MAGIX MAMLD1 MAMSTR MAN1A1 MAN1B1 MAN2A1 MAN2A2 MAOA MAP1LC3B MAP1LC3C MAP2K3 MAP3K14 MAP3K5 MAP3K6 MAP4 MAP4K3 MAP4K4 MAPK1 MAPK7 MAPK8 MAPK9 MAPRE1 MARCKS MAS1L MAST4 MATN2 MBNL1 MBNL2 MBTD1 MCAM MCEE MCF2L MCTP1 MDK MDM2 MEAK7 MED13 MED7 MEF2A MEF2D MEOX1 MEOX2 MFAP3 MFAP4 MGAT4A MGLL MGST2 MGST3 MIA3 MICAL2 MIER1 MKLN1 MKNK2 MLKL MLXIP MMGT1 MMP19 MMP23B MMRN1 MMRN2 MOCOS MOSMO MPEG1 MRC2 MRI1 MRPL11 MRPL43 MS4A4A MS4A4E MS4A6A MS4A7 MSC MSL1 MSN MSR1 MSRB3 MTCL1 MTERF4 MTFMT MTHFSD MTMR12 MTMR2 MTMR4 MTR MXRA8 MYCBP2 MYH9 MYL12A MYL9 MYLK MYO18A MYO1D MYO1F MYO6 MYZAP MZF1 NAA30 NACAD NBEAL1 NBPF11 NBPF12 NCAM1 NCF4 NCKAP1 NCKIPSD NCOA3 NCOA7 NEDD9 NEMP1 NEURL1B NEURL2 NEXN NFATC4 NFE2L1 NFKBIL1 NFS1 NGF NHERF2 NHLRC2 NID2 NIN NIPSNAP1 NIPSNAP3B NKG7 NKTR NLGN2 NLGN3 NMNAT2 NMRAL1 NOS3 NOSTRIN NOTCH4 NOVA2 NPTX2 NR1I3 NR2C2 NR5A2 NRIP1 NRM NRN1 NRP1 NRP2 NRROS NRSN2 NT5DC2 NUMB NUP50 NXPE3 OARD1 OGFOD2 OGFRL1 OLFM1 OMD OPRL1 OSBPL8 OSBPL9 OSER1 OSGIN2 OSM OTUD7A OTUD7B P2RX6 P2RY13 P2RY14 P2RY6 PAFAH1B2 PAFAH2 PAG1 PALD1 PALM PALM2AKAP2 PALMD PAPPA PARVA PCDH1 PCDH12 PCDH17 PCDH9 PCGF2 PCGF5 PCNP PCNX1 PCOLCE PCOLCE2 PCSK5 PDCD1LG2 PDE10A PDE4D PDE5A PDE6D PDE8A PDGFB PDGFRA PDGFRB PDK4 PDZD2 PDZD8 PDZRN4 PEA15 PEAK3 PECAM1 PELO PER1 PEX19 PEX2 PFKFB3 PGAP1 PGM2L1 PGRMC2 PHC3 PHETA2 PHF21A PICALM PIEZO1 PIK3C2A PIK3CA PIK3R1 PIK3R3 PIKFYVE PIP4K2A PIR PITPNC1 PITPNM2 PKP4 PLA1A PLA2G4A PLA2R1 PLBD2 PLCG2 PLEK PLEKHA1 PLEKHA4 PLEKHG1 PLEKHG2 PLEKHM1 PLEKHO1 PLK5 PLS3 PLSCR4 PLXDC2 PLXNA1 PLXNA2 PMPCB PMVK PNMA8B PODN PODXL POFUT1 POGLUT2 POLA2 POLG2 POLL POLR2J2 POLR2J3 POLR3K POM121 PPCDC PPFIBP1 PPIC PPM1B PPP1R12A PPP1R12C PPP1R16B PPP3CC PPP3R1 PPP4R3B PRAF2 PRDM1 PRELP PRF1 PRICKLE2 PRKAG2 PRKAR1A PRKCH PRKD3 PRKX PRMT2IP PROCR PROK1 PROZ PRR5L PRRG1 PRRX2 PRSS23 PRXL2C PTCHD3 PTGES PTMA PTPN11 PTPN12 PTPRC PTPRK PTPRM PVR PWWP2B PXDC1 PXK QTMAN RAB11A RAB11FIP3 RAB11FIP5 RAB12 RAB30 RAB31 RAB3GAP2 RAB3IL1 RAB5A RAB6A RAB8B RABGEF1 RAC1 RALGAPA2 RAMP3 RANBP9 RAP1A RAPGEF2 RAPGEF4 RAPGEF5 RAPGEF6 RARRES2 RASA4 RASA4B RASAL2 RASGRF2 RASGRP4 RASIP1 RASL11A RASSF4 RASSF8 RB1 RB1CC1 RBM17 RBM33 RBM45 RBM4B RBMS2 RBMS3 RBP5 RBPMS RBSN RC3H1 RC3H2 RCL1 RCOR1 RD3 RDX RECQL5 REEP3 RELT RENBP RERE REV1 REV3L RFLNB RFTN1 RGCC RGMB RGS1 RGS17 RGS7BP RHOBTB3 RIPK2 RIPOR1 RNASE2 RNASE6 RNASEH2A RNF11 RNF125 RNF139 RNF167 RNF217 RNF24 RO60 ROBO4 ROCK2 ROM1 RPAIN RPAP1 RPAP3 RPGR RPL39L RPP25L RRAGC RRAS RRAS2 RRM2B RUBCN RYK S1PR1 S1PR2 S1PR3 SAMD4A SAMD8 SAMHD1 SAMSN1 SARM1 SASH1 SASH3 SBF2 SBNO1 SCARB1 SCARF1 SCIMP SCLT1 SDC2 SDCBP SDSL SEC11C SEC31B SEMA3F SEMA3G SEMA6B SEMA7A SENP2 SERPINB6 SERPINB9 SERPINE1 SESN1 SESN2 SESTD1 SETD3 SETX SFRP2 SFT2D2 SGPL1 SH2B3 SH2D4B SH3BP5 SH3KBP1 SH3RF3 SHANK3 SHE SHOC2 SHROOM4 SIGLEC1 SIGLEC10 SIGLEC12 SIGLEC7 SIPA1 SIPA1L2 SIRPA SIRPB2 SKAP2 SLA SLAIN1 SLAIN2 SLAMF8 SLC10A6 SLC11A1 SLC12A7 SLC19A2 SLC19A3 SLC1A7 SLC25A18 SLC29A1 SLC2A11 SLC2A13 SLC2A3 SLC31A2 SLC35E3 SLC35F5 SLC35G2 SLC36A4 SLC37A3 SLC38A11 SLC38A2 SLC38A9 SLC43A3 SLC46A1 SLC51A SLC5A10 SLC67A2 SLC7A5 SLC7A6 SLCO2A1 SLCO2B1 SLCO4A1 SLIT2 SLK SLTM SMAD2 SMAP1 SMARCD3 SMG1 SMUG1 SMURF1 SMURF2 SMYD4 SNN SNRK SNRNP25 SNRNP35 SNX13 SNX20 SNX3 SNX9 SOAT1 SOCS4 SORBS1 SORCS2 SOS2 SOX13 SOX18 SP1 SPAG9 SPARC SPARCL1 SPATA31H1 SPATA9 SPDYE2 SPDYE2B SPDYE6 SPECC1 SPEN SPI1 SPIN3 SPNS2 SPNS3 SPP1 SPRED2 SPRY1 SREBF1 SRGAP1 SRGAP2 SRGAP2B SRGAP2C SRGN SRPX SRPX2 SRR SSH1 SSH2 SSTR2 ST3GAL1 ST6GALNAC3 ST8SIA4 STAB1 STAM STARD3NL STAT5B STC1 STC2 STIM1 STK17B STK24 STK39 STKLD1 STMN3 STOM STON1 STON1-GTF2A1L STX12 SUGP1 SULT1B1 SULT1C4 SUOX SUSD6 SWAP70 SWSAP1 SYF2 SYNE3 SYPL1 SYTL4 TACC1 TACR1 TADA3 TAF4B TAL1 TANC1 TAOK1 TARBP2 TARS2 TASL TAX1BP1 TBC1D20 TBC1D2B TBCD TBK1 TBKBP1 TBL1X TBX15 TCF15 TCF19 TCF4 TCHP TCN2 TDRD10 TEAD2 TEAD4 TEK TEX22 TFPI TGFB1 TGFBR1 TGFBR2 TGFBR3 TGM2 TGOLN2 THBD THBS2 THOC2 THUMPD1 THY1 TIAM1 TIE1 TIMELESS TIMP3 TIMP4 TINAGL1 TIPE2 TK2 TLCD2 TLDC2 TLE5 TLL1 TLNRD1 TLR2 TLR4 TLR6 TLR7 TLR8 TMC6 TMCC3 TMCO4 TMEM100 TMEM131 TMEM132C TMEM140 TMEM150B TMEM176A TMEM176B TMEM182 TMEM200A TMEM204 TMEM217 TMEM219 TMEM268 TMEM35B TMEM37 TMEM38B TMEM42 TMEM43 TMEM44 TMEM45A TMEM47 TMEM88 TMOD3 TMT1A TMTC1 TMX3 TNFAIP1 TNFAIP6 TNFRSF10A TNFRSF10B TNFRSF10D TNFRSF11A TNFRSF1B TNFRSF8 TNFSF8 TNKS TNPO1 TNRC6B TNS2 TOB2 TOR1AIP2 TP53INP2 TPK1 TPM1 TRABD2A TRAF6 TREM2 TRIB2 TRIM25 TRIM44 TRIM46 TRIM47 TRIM9 TRIO TRIP10 TRPV2 TSC22D1 TSC22D3 TSHZ1 TSLIG3C TSPAN12 TSPAN14 TSPAN7 TTC17 TTC31 TTL TULP1 TULP2 TUT4 TXN2 TXNIP TXNL4B TYROBP UAP1L1 UBR1 UBR2 UBR5 UBXN7 UCHL1 UHMK1 ULBP1 ULBP2 UNC5B UNK UPK3BL1 UPP1 USP12 USP24 USP25 USP34 USP40 USP47 USP53 USP9X UST UVRAG VAMP3 VCAN VCF1 VCPIP1 VENTX VIM VN1R1 VNN2 VPS13B VPS13D VPS54 VSIG4 VWA3A VWF WAS WASF2 WDFY1 WDR26 WDR48 WDR86 WNK1 WNT16 WNT2B WWC2 WWP1 XIAP XPR1 XXYLT1 XYLT1 YAF2 YAP1 YES1 YWHAH YY1 ZBTB16 ZBTB34 ZBTB47 ZBTB48 ZBTB7A ZBTB7B ZBTB8A ZC3H11A ZC3H12C ZCCHC2 ZCCHC24 ZDHHC12 ZFAND5 ZFHX4 ZFP91 ZFP92 ZFTA ZHX3 ZIK1 ZMIZ1 ZNF133 ZNF154 ZNF16 ZNF205 ZNF226 ZNF229 ZNF25 ZNF267 ZNF275 ZNF304 ZNF334 ZNF385C ZNF385D ZNF418 ZNF444 ZNF45 ZNF451 ZNF497 ZNF530 ZNF544 ZNF549 ZNF551 ZNF575 ZNF592 ZNF606 ZNF639 ZNF654 ZNF671 ZNF69 ZNF697 ZNF699 ZNF726 ZNF76 ZNF763 ZNF764 ZNF770 ZNF805 ZNFX1 ZSWIM6 ZSWIM7 ZXDA

Column: CAS-116-3066-s002.xlsx-Endothelial_Down_share_genes-Gene_symbol
Genes (407): AAMP ABHD10 ACER2 ACTR6 ADCY4 ADGRG1 ADRA2A AGPAT1 AGPAT5 AHCYL2 AIF1L AKAP10 AKAP19 AMDHD1 ANGPT2 ANXA13 AP1S2 AP4S1 APOL1 APOL6 AQP9 ARG2 ARGLU1 ARHGAP23 ARHGAP31 ARPC1B ATP1B3 ATP2A2 B2M BBS2 BCAS4 BCL2L1 BGN BIVM BRI3 C1GALT1 C2CD5 C4orf36 CAPS2 CASKIN2 CASP10 CBFA2T3 CBL CBY1 CCDC122 CCDC3 CCDC66 CCRL2 CD109 CD34 CD82 CD93 CDA CDC42EP1 CDC42SE1 CDH5 CDK2 CDK7 CEACAM19 CEMIP2 CEP126 CEP162 CEP44 CFAP20 CFAP45 CGAS CHSY1 CMPK2 CMTM8 CNN3 COL8A2 COLEC12 CSNK1D CSNK2A2 CTBS CYB5R2 CYGB CYP26A1 DACH1 DCBLD1 DCLRE1A DDX17 DEDD2 DESI2 DHX35 DIAPH1 DMTF1 DUSP3 DUSP6 ECSCR EDN1 EGFL7 EHD4 ELL ELOA ENG EPB41L5 EPHA2 EPSTI1 ERLIN2 ESAM EXOC1 EXT1 F2R FADS3 FAM107B FAM50A FANCC FBH1 FBXO48 FCSK FECH FKBP1A FLOT2 FLT1 FNTB FREM2 FRMD8 FSIP2 FSTL3 FUT1 FUT8 GALNT7 GBP1 GCA GDF11 GDPGP1 GFOD1 GGT5 GIMAP4 GLRX GLTP GPHA2 GPR4 GRB10 H2AZ1 HAPLN3 HAUS7 HCFC1 HDAC7 HELZ2 HERC6 HIKESHI HLA-B HLA-E HMGA1 HPGD HRH1 HYCC2 IER5 IFI27 IFI44 IFI44L IFI6 IGFBP7 IL32 IL36R IL3RA IL4R IMPDH1 IRAK3 IRF9 ISG15 ITGA11 IZUMO1 KANK3 KCNJ2 KCTD18 KCTD9 KIF17 KIF1C KIFAP3 KL L2HGDH LBR LCMT1 LDAH LENG9 LMO2 LRRC15 LRRK1 LTBR LYPD5 MACROH2A1 MAML2 MAP2K3 MAPK14 MAPKAPK2 MDM2 MEF2C METTL23 MICB MIS18BP1 MLLT11 MMP24OS MMP28 MOB2 MPZL2 MTCP1 MTX3 MX1 MX2 MXD1 MYO1E NFKBIE NIBAN2 NOTCH4 NOVA2 NOX4 NPDC1 NUDT19 NUDT7 NUMB NUP50 OARD1 OAS1 OAS2 OAS3 OASL OLFM1 OSBPL10 OSBPL6 OSGEPL1 OSTF1 P2RY2 PAAF1 PAK4 PARP12 PARP14 PCDH1 PCDH17 PCGF2 PDCD7 PDGFB PDLIM1 PEAR1 PEX3 PHKG1 PHLDA2 PIBF1 PIGB PIGN PIGP PKIG PKN3 PLAC8 PLEKHF1 PLEKHO1 PMEPA1 PNMA2 PNP POC5 POLB PPARD PPIE PPIL3 PPWD1 PRCD PRICKLE3 PSTK PTPN1 PTTG1 PVR PXN RAB27A RAB8B RAC2 RAD17 RALGAPA2 RAPGEF1 RASA3 RBM26 RBMX2 RCN1 RCSD1 REC8 RETREG3 RGS4 RIN1 RNF144B RNPC3 ROBO4 RPA1 RPGRIP1 RPRD2 RSAD2 RUFY2 S100A16 S1PR1 SAMD9 SAMD9L SASH1 SBNO2 SCARF1 SCHIP1 SEC14L1 SELP SEMA3A SEMA3F SEMA3G SEMA6B SETDB2 SH2D3C SH3BGRL3 SH3BP5 SHANK3 SHROOM4 SKIDA1 SKP2 SLC12A7 SLC16A8 SLC16A9 SLC20A1 SLC24A3 SLC52A3 SLC66A3 SLCO2A1 SLCO5A1 SLF2 SLX4IP SMAD7 SMNDC1 SNAI1 SNX31 SOX17 SOX18 SP110 SPARC SPHK1 SSTR2 ST6GAL1 STAT1 STMN3 STX11 SUSD6 SYDE1 TAL1 TCF15 TCF4 TDRD7 TEAD4 TENT4B TFF3 THBD THYN1 TIMP2 TLNRD1 TMCO4 TMEM108 TMEM17 TMEM255B TMEM273 TMEM88 TMSB10 TNFAIP2 TNFAIP6 TNFRSF10A TNFRSF1A TNFRSF1B TP53I11 TPBG TPK1 TRAF2 TRAM1L1 TRIM38 TRPC1 TSPAN14 TSPAN15 TXNRD3 TYRO3 UAP1L1 UBE2L6 UBXN8 UHRF2 ULBP2 USP40 VAV2 VN1R1 VPS45 VSTM5 WASHC3 WDR4 WNT6 YIPF1 YWHAE YY2 ZBTB2 ZBTB7B ZCCHC4 ZEB1 ZFAND2A ZFPM2 ZNF135 ZNF16 ZNF30 ZNF362 ZNF391 ZNF527 ZNF546 ZNF614 ZNF649 ZNF677 ZNF69 ZNF75D ZNF783 ZNF804A ZNHIT3

Column: CAS-116-3066-s002.xlsx-Fibroblast_Up_share_genes-Gene_symbol
Genes (259): ABCA10 ABCA6 ABCA8 ABCA9 ABCB5 ABI3BP ACKR3 ACKR4 ACSS3 ACVRL1 ADAMTS12 ADAMTS14 ADAMTS15 ADCYAP1R1 ADGRB3 ADGRD1 ADGRE5 ADGRG4 ADH1B AEBP1 ALDH2 AMER2 ANGPTL2 ANK2 ANO4 ANO6 AOX1 APOD ARRDC2 ASPH ATP8B2 BACE1 BCL2 BEND6 BGN BMPER BST1 C1R C1RL C3 CALHM2 CAVIN3 CCDC39 CCDC80 CD248 CD302 CD83 CD99L2 CDHR4 CEP70 CFD CHPT1 CHRDL1 CHST12 CMTM3 CNTFR COL15A1 COL1A1 COL1A2 COL3A1 COL5A2 COL8A1 COMP CPEB1 CPNE2 CPQ CPXM2 CRIP1 CRIP2 CTSA CTSC CTSK CXCL14 CYBRD1 DCLK1 DCUN1D3 DDR2 DIO3 DIPK1A DNM1 DPT DYNC1I1 ECE1 ECI2 ECM1 EFEMP2 ELANE ELN EMP3 EPYC ERAP1 EXT2 F10 FABP5 FAM180B FAM43B FAP FBLN2 FBLN7 FBN1 FGF22 FGFBP2 FHL1 FKBP10 FKBP9 FLRT2 FMO2 FMO3 FOXP2 FST GALNT13 GALNT15 GGT5 GNG2 GOLGA8M GPBAR1 GPNMB GPR173 GPR26 GSDMC HAPLN3 HHIP HIC1 HRH1 HSPB7 HTRA1 HTRA4 IER3 IGFBP5 IGFBP7 KCNT2 KIF17 LAMA2 LAMA4 LARGE1 LASP1 LEPR LGALS1 LGALS3BP LHFPL6 LIF LMO4 LOX LPAR1 LRP1 LRRC2 LRRK2 LUM MACROD2 MAGED1 MAN1C1 MAN2A2 MAOA MAP3K14 MARK1 MCUB MFAP2 MFGE8 MMP19 MMP2 MMP23B MRC2 MSC MXRA8 NCAM1 NCKIPSD NID2 NOTCH4 NOVA1 NPTX2 OGFRL1 OLFML2B OMD P2RX6 P3H1 PALM PAM PCDH19 PCDH9 PCDHGA12 PCOLCE PCOLCE2 PDCD1LG2 PDE3A PDGFRA PDGFRB PDZRN4 PIK3R1 PLA2G4A PLBD2 PMP22 PNMA1 PODN POSTN PPIC PRICKLE2 PRRX1 PTGIS RAD1 RARRES2 RASL11A RBPJ RCN3 RECK RGS17 RHOBTB3 RIPOR3 RPAP1 RPGR RSRC1 SAMHD1 SCARA5 SERPINA5 SERPINF1 SERPING1 SESN1 SGCZ SH3PXD2B SLAIN1 SLC13A3 SLC19A3 SLC1A7 SLC2A4 SLC67A2 SLIT3 SNED1 SORCS2 SPARC SPARCL1 SPATA9 SSC5D SUCLG2 SUPT20HL1 SVEP1 SYNE3 SYTL4 TGFB1 THY1 TIMP2 TIMP4 TMEM100 TMT1A TNFSF14 TPPP3 TRHDE TSPAN4 UCHL1 UST VIM VIT WASF3 XPNPEP2 XXYLT1 ZCCHC24 ZCRB1 ZMYND8 ZNF544 ZNF551 ZNF726

Column: CAS-116-3066-s002.xlsx-Fibroblast_Down_share_genes-Gene_symbol
Genes (16): ANXA2 CD9 COL1A2 FN1 IER5L LIF MT1F MT1G MYO1E PTGFRN S100A10 S100A11 TNFRSF6B TNFSF13B TPBG UBE2Z

Column: CAS-116-3066-s002.xlsx-T_cell_Up_share_genes-Gene_symbol
Genes (204): ADAP2 ADORA3 AIF1 ALOX5AP AOAH APOBR AQP9 ARHGAP9 ARRB2 ASGR2 BIN2 BTK C19orf38 C1QA C1QB C1QC C1orf162 C3AR1 C5AR1 C5orf58 CALHM6 CASS4 CATSPER1 CCDC200 CCL24 CCL4 CCR1 CD14 CD163 CD163L1 CD180 CD200R1 CD209 CD300A CD300C CD300LB CD300LF CD33 CD4 CD53 CD68 CD86 CEACAM4 CFP CHST13 CLEC12A CLEC12B CLEC4A CLEC4E CLEC4G CLEC7A CLECL1 CORO1A CR1 CRYBB1 CSF1R CTSS CXCR1 CXCR4 CYBB CYTH4 CYTIP DOCK2 DOK2 DOK3 EBI3 F13A1 FCER1G FCER2 FCGR1A FCGR2A FCGR3A FCGR3B FCN1 FERMT3 FGD2 FMNL1 FOLR2 FPR3 FYB1 GPR183 GPR34 GPR65 GPRIN3 GZMB HAVCR2 HCK HCLS1 HCST HK3 HMOX1 HSPA6 IGSF6 IKZF1 IL10 IL10RA IL12RB1 IL21R IL2RA ITGAM ITGAX ITGB2 KCNAB2 KCNK13 LAPTM5 LCP2 LILRA1 LILRA2 LILRA6 LILRB1 LILRB2 LILRB3 LILRB4 LILRB5 LINGO3 LRRC25 LST1 LY86 LYL1 LYVE1 M1AP MARCO MEFV MGAM MILR1 MNDA MPEG1 MRC1 MS4A4A MS4A4E MS4A6A MSR1 MYO1F NCF2 NCF4 NFAM1 NLRC4 NLRP12 NLRP3 NOD2 NRROS OLR1 OSCAR P2RY13 PARVG PIK3AP1 PIK3CG PIK3R5 PIK3R6 PLCB2 PLEK PRF1 PSTPIP1 PTPN22 PTPRC RAB39A RAB42 RASGRP4 RENBP RGS1 RGS18 RGS19 RNASE6 SAMSN1 SASH3 SCIMP SELPLG SIGLEC1 SIGLEC11 SIGLEC14 SIGLEC16 SIGLEC7 SIGLEC9 SIRPB1 SIRPB2 SLA SLAMF8 SLC7A7 SLCO2B1 SMAP2 SNX20 SPI1 STAB1 TASL TFEC THEMIS2 TIPE2 TLR6 TLR8 TMEM106A TMEM150B TMEM236 TMEM52B TNFSF8 TPP1 TREM2 TREML1 TRPM2 TYROBP VENTX VNN2 VSIG4 WAS WDFY4

Column: CAS-116-3066-s002.xlsx-T_cell_Down_share_genes-Gene_symbol
Genes (254): ABHD5 ACER2 ANLN AOAH APOBEC3B ARHGAP11A ARHGAP11B ARRDC5 ASF1B ASPM ATAD2 ATAD5 AURKA AURKB BIN2 BIRC3 BIRC5 BLM BRCA2 BRIP1 BUB1 BUB1B BUB3 C12orf76 C4orf46 CCDC15 CCDC150 CCDC18 CCNA2 CCNB1 CCNB2 CCNE1 CCNE2 CCNF CD244 CD48 CDC20 CDC25A CDC25C CDC45 CDC6 CDCA2 CDCA3 CDCA4 CDCA5 CDCA8 CDK1 CDKN3 CDT1 CENPA CENPE CENPF CENPH CENPI CENPK CENPL CENPM CENPO CENPU CENPW CEP152 CEP55 CHAF1A CHEK1 CHEK2 CIP2A CKAP2 CKAP2L CKS2 CLSPN CSF2RB CTSG CYRIB DEPDC1 DEPDC1B DHFR DHRS13 DIAPH3 DLGAP5 DNAJC9 DOCK10 DTL E2F1 E2F2 E2F7 E2F8 EDRF1 EME1 ERCC6L ESCO2 ESPL1 EXO1 EZH2 FAM111B FANCA FANCD2 FANCI FEN1 FKBP1A FOXM1 GAS2 GINS1 GINS2 GINS4 GTSE1 H2AX H3C8 HASPIN HELLS HJURP HMMR HROB IL1RN IL32 INCENP IQGAP3 KCNA3 KCNE3 KIF11 KIF14 KIF15 KIF18A KIF18B KIF20A KIF20B KIF23 KIF2C KIF4A KIFC1 KNL1 KNSTRN KNTC1 KREMEN2 LHFPL2 LIG1 MAD2L1 MAP2K3 MCM10 MCM2 MCM4 MCM5 MCM6 MCM7 MELK MKI67 MMP1 MND1 MTFR2 MYBL2 NCAPD3 NCAPG NCAPG2 NCAPH NCR3 NDC80 NEIL3 NEK2 NKG7 NUF2 NUSAP1 OIP5 ORC1 ORC6 OSTF1 PAQR4 PARPBP PASK PBK PCLAF PCNA PHLDA2 PIMREG PKMYT1 PLK1 PLK4 POC1A POLE2 POLQ PRC1 PRR11 PSRC1 PTTG1 RAB33A RAC2 RACGAP1 RAD51 RAD51AP1 RAD54L RALB RASSF5 RCOR1 RDM1 RECQL4 RFC3 RHOH RMI2 RRM1 RRM2 RUMY1 RUMY2 RUMY4 SAPCD2 SERINC5 SGO1 SGO2 SHCBP1 SKA1 SKA3 SLC12A8 SLC16A13 SLC20A1 SLC2A1 SMC2 SPAG5 SPC24 SPC25 STIL STMN1 SUV39H1 TACC3 TBC1D30 TDP1 TEDC2 TEX264 THEM4 TICRR TIGD3 TK1 TMEM156 TOP2A TPM3 TPX2 TRIP13 TROAP TTK TYMS UBE2C UBE2S UBE2T UHRF1 USF3 VRK1 WDHD1 WDR62 WDR76 XRCC2 ZDHHC9 ZNF367 ZNF527 ZNF594 ZNF695 ZNF724 ZWILCH ZWINT

Column: CAS-116-3066-s002.xlsx-Macrophage_Up_share_genes-Gene_symbol
Genes (9): CAMSAP1 CST3 CX3CR1 FGF22 KLF15 SAXO4 SESN1 SLC25A45 ZNF76

Column: CAS-116-3066-s002.xlsx-Macrophage_Down_share_genes-Gene_symbol
Genes (39): ANXA2 APOBEC3F ARPC1B ASB8 BIN2 BTK CARD16 CASP1 CD99 CLIC6 CYBA CYRIB DOCK10 EVI2B FAM110A HDAC9 KCNK13 LHFPL2 MYO1C MYO1E NECAP2 PARP16 PARVG PHLDA2 PIK3CG PLAUR RAC2 RCN1 S100A16 SH3KBP1 SPOCD1 THEM4 TMC6 TMSB4X TNFSF8 TSPAN14 TTYH3 WAS WDFY4

Column: CAS-116-3066-s002.xlsx-Mast_cell_Down_share_genes-Gene_symbol
Genes (244): ANLN APOBEC3B ARHGAP11A ARHGAP11B ASF1B ASPM ATAD2 ATAD5 AURKA AURKB BATF BIRC5 BLM BRCA2 BRIP1 BUB1 BUB1B C4orf46 C5orf34 CAPG CCDC15 CCDC150 CCDC18 CCDC34 CCNA2 CCNB1 CCNB2 CCNE1 CCNE2 CCNF CDC20 CDC25A CDC25C CDC45 CDC6 CDCA2 CDCA3 CDCA4 CDCA5 CDCA7 CDCA8 CDK1 CDKN3 CDT1 CENPA CENPE CENPF CENPH CENPI CENPK CENPL CENPM CENPO CENPU CENPW CEP152 CEP55 CHAF1A CHAF1B CHEK1 CHEK2 CIP2A CKAP2 CKAP2L CKS2 CLSPN DDIAS DEPDC1 DEPDC1B DIAPH3 DLGAP5 DNAJC9 DTL E2F1 E2F2 E2F7 E2F8 ECT2 EME1 ERCC6L ESCO2 ESPL1 EXO1 EZH2 FAM111B FANCA FANCB FANCD2 FANCI FEN1 FOXM1 GINS1 GINS2 GINS4 GMNN GPR19 GTSE1 H2AX H3C8 HASPIN HELLS HJURP HMMR HROB IL5RA INCENP IQGAP3 ITGAX ITGB4 KIF11 KIF14 KIF15 KIF18A KIF18B KIF20A KIF20B KIF23 KIF24 KIF2C KIF4A KIFC1 KNL1 KNSTRN KNTC1 KREMEN2 LIG1 LMNB1 MAD2L1 MCM10 MCM2 MCM3 MCM4 MCM5 MCM6 MCM7 MELK MESP2 MIS18A MKI67 MND1 MTFR2 MYBL2 NCAPD3 NCAPG NCAPG2 NCAPH NDC80 NEIL3 NEK2 NUF2 NUSAP1 OIP5 ORC1 ORC6 PAQR4 PARPBP PASK PBK PCLAF PCNA PIF1 PIMREG PKMYT1 PLK1 PLK4 POC1A POLA2 POLD1 POLE2 POLQ PRC1 PRR11 PSMC3IP PSRC1 PTPN7 PTTG1 RACGAP1 RAD18 RAD51 RAD51AP1 RAD54L RDM1 RECQL4 RFC3 RFC4 RFWD3 RHNO1 RHOH RIBC2 RMI2 RNASEH2B RRM1 RRM2 RUMY1 RUMY2 RUMY3 RUMY4 SAPCD2 SGO1 SGO2 SHCBP1 SKA1 SKA3 SMC1B SMC2 SMC4 SPAG5 SPC24 SPC25 SPDL1 STIL STMN1 SUV39H1 TACC3 TCF19 TDP1 TEDC2 TFDP1 TICRR TK1 TLCD3B TOP2A TP73 TPX2 TRAIP TRIP13 TROAP TTF2 TTK TYMS UBE2C UBE2T UHRF1 VRK1 WDHD1 WDR62 WDR76 XRCC2 ZGRF1 ZNF367 ZNF695 ZNF724 ZWILCH ZWINT

Column: CAS-116-3066-s006.xlsx-Epic_UTDA_genes-OV
Genes (197): A2ML1 ABCA12 ABHD17C ABRACL ACP3 ADGRG1 AGTRAP ALDH18A1 ANKRD22 ANKRD65 ANPEP ANXA2 ARF3 ARPC1B ARPC3 ATP2C2 ATP6V0B ATP6V0C B4GALNT3 BCL10 BMAL2 C17orf100 C19orf33 C1orf226 C1orf74 C3orf52 CCDC88C CD164L2 CD9 CDC50B CDCP1 CELSR1 CELSR2 CHCHD2 CHRNB4 CLDN1 CLDN4 CLEC5A COXFA4L3 CRYBG2 CXCL1 CYB561 DDR1 DHCR24 E2F2 E2F3 ECI1 EFNA1 EFNA3 EHF ELOVL1 ELOVL6 ENDOG EPHA2 ESPL1 ESPN F11R F12 FHDC1 FZD8 GALE GALNT14 GCA GCSAM GET3 GLMP GRB7 GRHL1 HMGA1 HSD3B7 HSPB1 IGSF9 IKBKE IL36R INPP5J IRF6 IRF7 JPT1 JUP KCNJ6 KCNS1 KLC3 KLF16 KLF5 KLK11 KREMEN2 KRT19 LAMB3 LIF LIPG LIPM LPAR3 LRG1 LRP8 LRRC8E LYPLA2 MAB21L4 MAL2 MEX3A MIF MMP15 MMP7 MPZL3 MROH6 MUC1 MUC15 MYH14 NDUFB11 NECTIN1 NECTIN2 NECTIN4 NHERF1 NHSL3 NKAIN1 NOS1AP NTSR1 NUAK2 ORMDL2 P2RY2 PARD6B PERP PHLDA2 PKM PKP3 PLBD1 PLEKHN1 PODXL2 POF1B POLR2I PPDPF PROSER2 PSD4 PSMB8 PTPRF RAB15 RAB3D RBM47 RELB RFXANK RIPK4 RNF5 S100A11 S100A14 S100A16 SACK1H SCEL SDC1 SDR42E1 SEL1L3 SEMA3F SERPINB5 SFN SH3BP1 SHKBP1 SIPA1L1 SLC16A13 SLC2A1 SLC35A2 SLC35F2 SLC44A3 SMCO2 SOWAHB SPINT2 SPTSSB ST14 STXBP2 STYK1 SYNGR2 TACSTD2 TBC1D2 TFAP2A THSD4 TIMM17B TLCD1 TMEM223 TMEM40 TMEM61 TNS4 TRAM1L1 TRIB1 TRIM59 TRNP1 TSPO TUBA1C TXK TXNDC17 UBALD2 UNC5B VAMP8 VAV3 VDR XDH ZNF185 ZNF217 ZNF233 ZNF385A ZNF750

Column: CAS-116-3066-s006.xlsx-Epic_UTDA_genes-UCEC
Genes (185): A2ML1 ABCA12 ABHD17C ABRACL ACP3 ADGRG1 AGTRAP ALDH18A1 ALOX15 ANKRD22 ANPEP ANXA2 ARPC3 ATP2C2 ATP6V0B B4GALNT3 BMAL2 C19orf33 C1orf74 C3orf52 CCDC125 CCDC88C CD164L2 CDC50B CDCP1 CELSR1 CELSR2 CHRNB2 CLDN4 CLEC5A CLIC6 COX6B2 COXFA4L3 CRYBG2 CXCL1 CYB561 DDR1 DHCR24 DNAH14 DNAH9 DPCD E2F2 E2F3 ECI1 EFNA3 EHF ELOVL6 ENDOG ERBB2 ERMP1 ESPL1 ESPN F11R F12 FHDC1 FZD8 GALE GALNT14 GAR1 GCHFR GPR143 GRB7 GRHL1 GSS HMGA1 HMGCR IGSF9 IKBKE IL36R IRF6 IRF7 IVL JPT1 KCNJ6 KCNK1 KCNS1 KLC3 KLF16 KLF5 KLK11 KREMEN2 KRT19 LAMB3 LIF LIPG LIPM LPAR2 LPAR3 LRG1 LRRC8E LYPD3 LYPLA2 MAB21L4 MAL2 MAPK13 MCCC2 MEX3A MIF MLXIPL MMP15 MMP7 MPZL3 MROH6 MUC1 MUC15 MYH14 NDUFB11 NECTIN1 NECTIN2 NECTIN4 NHERF1 NHSL3 NKAIN1 NTSR1 NUAK2 ORMDL2 OSBPL3 P2RY2 PARD6B PERM1 PERP PGD PHGDH PHLDA2 PKM PKP3 PLEKHN1 PODXL2 POF1B PRAG1 PRDX2 PROSER2 PSD4 PSMB8 PSMG3 PYM1 RAB15 RBM47 RFXANK RIPK4 S100A11 S100A14 SACK1H SCEL SDC1 SEL1L3 SEMA4A SERINC5 SERPINB3 SERPINB5 SFN SLC2A1 SLC35A2 SLC35F2 SLC44A3 SMCO2 SOWAHB SPINT2 SPTSSB ST14 STXBP2 STYK1 SYNGR2 TACSTD2 TALDO1 TFAP2A TLCD1 TMA7 TMEM223 TMEM40 TMEM61 TMSB10 TMSB15A TNS4 TRIB1 TRIM16 TUBA1C TXK TXNDC17 UBALD2 VAMP8 VAV3 VDR XDH ZNF750

Column: CAS-116-3066-s006.xlsx-Epic_UTDA_genes-UCS
Genes (168): A2ML1 ABCA12 ABHD17C ABRACL ACP3 ALDH18A1 ALOX15 ANKRD22 ANPEP ARPC3 ATP2C2 ATP6V0B BMAL2 C19orf33 C1orf74 C3orf52 CD164L2 CDC50B CELSR1 CHCHD2 CHRNB2 CHRNB4 CLDN4 CLEC5A CLIC6 COMMD1 COX6B2 COXFA4L3 CRYBG2 CXCL1 DNAH14 DPCD E2F2 E2F3 EFNA3 EHF ENDOG ERBB2 ESPL1 ESPN F11R F12 FGF11 FHDC1 FZD8 GALE GALNT14 GAR1 GLMP GPR143 GRB7 GRHL1 GSS HMGA1 IGSF9 IKBKE IRF6 IVL JPT1 KCNJ6 KCNS1 KLC3 KLF16 KLF5 KLK11 KREMEN2 KRT19 LAMB3 LIF LIPG LPAR2 LPAR3 LRG1 LRRC8E LYPD3 LYPLA2 MAB21L4 MAL2 MEX3A MIF MLXIPL MMP15 MMP7 MROH6 MUC1 MUC15 MYH14 NDUFB11 NECTIN1 NECTIN2 NECTIN4 NHERF1 NHSL3 NKAIN1 NTSR1 NUAK2 OSBPL3 PARD6B PERP PGD PHGDH PHLDA2 PKM PKP3 PLA2G15 PLEKHN1 PODXL2 POF1B POLR2I PRAG1 PRDX2 PROSER2 PSD4 PSMG3 RAB15 RALY RASL11B RBM47 RFXANK RIPK4 RPL28 RPS19 RPS2 S100A11 S100A14 SACK1H SCEL SCGN SDC1 SEL1L3 SEMA3F SERPINB3 SERPINB5 SFN SH3BP1 SLC2A1 SLC35A2 SLC35F2 SLC44A3 SNRPD3 SOWAHB SPINT2 ST14 STXBP2 STYK1 TACSTD2 TFAP2A TIMM17B TLCD1 TMEM223 TMEM40 TMEM61 TMSB10 TMSB15A TNS4 TRAM1L1 TRIB1 TSEN34 TUBA1C TXNDC17 UBALD2 VAMP8 VANGL2 VAV3 VDR XDH ZNF385A ZNF750

Column: CAS-116-3066-s006.xlsx-Epic_UTDA_genes-TGCT
Genes (152): ACP3 ACVR1B ALDH18A1 ANKRD22 ANPEP ANXA2 ARPC1B ARPC3 BLVRB BMAL2 BMP2 C19orf33 CARD16 CASP1 CD9 CDA CDCP1 CDH3 CELSR1 CHCHD2 CLDN4 CLIC6 CSK CSTA CXCL1 CXorf38 CYB561 DHCR24 DPYS E2F3 EBPL ECI1 ELOVL6 EPHA2 F11R FUT4 FZD8 GCH1 GCHFR GCSAM GLMP GNG4 GPR143 GRB7 HMGA1 HSPB1 ID1 IKBKE IMPA2 IRF7 ITGA2 JUP KCNK1 KLF16 KRT19 LAMB3 LGALSL LIF LIPM LITAF LRRC8E LXN LYPD3 LYPLA2 MAB21L4 MCL1 MEX3A MIF MKRN1 MMP7 MUC15 NDUFB11 NECTIN1 NECTIN4 NENF NKAIN1 OSBPL3 PERP PGAM1 PGD PHB2 PHLDA2 PKP3 PLBD1 POF1B PRAG1 PRDX2 PSMB8 PSME1 PSMG3 PTPN9 PTPRF PYM1 RAB15 RAB29 RAB3D RFXANK RIPK4 RNF125 RPL18 RPL28 RPL36 RPL8 RPS15 RPS19 RPS2 RPS28 RTL10 S100A10 S100A11 S100A14 SACK1G SACK1H SDC1 SEL1L3 SEMA3F SEMA4A SFN SH3BP1 SH3PXD2A SLC16A13 SLC23A1 SLC2A1 SLC35A2 SLC35B4 SLC35F2 SLC38A5 SNRPD3 SOD1 SOWAHB SPTSSB ST14 STX11 STYK1 TACSTD2 TALDO1 TIMM17B TMSB10 TMSB15A TMSB4X TNS4 TRNP1 TUBA1C UBALD2 VAMP8 VANGL2 XDH ZNF185 ZNF217 ZNF385A ZXDA ZXDB

Column: CAS-116-3066-s006.xlsx-Epic_UTDA_genes-PAAD
Genes (124): A2ML1 ABCA12 ABHD17C ABRACL ALOX15 ANXA2 ARHGAP23 ARPC1B ATP2C2 B4GALNT3 BCL10 BMAL2 C19orf33 CARD16 CD9 CDA CDC42EP5 CDCP1 CDH3 CELSR1 CHRNB4 CLDN4 COX6B2 COXFA4L3 CRYBG2 CSTA E2F2 E2F3 EFNA3 EFNB1 ELOVL6 EMP2 EPHA2 ESPL1 ESPN F12 FGF11 FHDC1 GALE GALNT14 HMGA1 HPSE ID1 IGSF9 ITGA2 IVL JPT1 JUP KCNK1 KCNS1 KLF16 KLF4 KLF5 KREMEN2 KRT19 LAMB3 LIF LIPG LITAF LRP8 LRRC8A LXN LYPD3 MAB21L4 MAL2 MBOAT2 MEX3A MMP7 MNMIP1 MROH6 MUC1 MYH14 MYO1E NECTIN2 NECTIN4 NTSR1 OSBPL3 P2RY2 PERM1 PERP PHLDA2 PKM PLBD1 PLEKHN1 PLIN3 POF1B PSMB8 RAET1G RASL11B ROBO1 S100A10 S100A11 S100A14 S100A16 SCEL SDC1 SEPTIN9 SERPINB3 SERPINB5 SFN SH3BP1 SLC2A1 SMCO2 SOWAHC SPINT2 SPTSSB STYK1 TACSTD2 TBC1D2 TFAP2A TMEM40 TMSB10 TMSB4X TNS4 TRIM16 TRIM59 TSPAN5 TSPO TUBA1C UNC5B VDR XDH ZNF185 ZNF385A

Column: CAS-116-3066-s006.xlsx-Epic_UTDA_genes-LUSC
Genes (114): A2ML1 ABCA12 ABRACL ALDH18A1 ANKRD22 BMAL2 C1orf74 CARD14 CD9 CDCP1 CDH3 CELSR2 CHRNB2 CHRNB4 CLDN1 COX6B2 COXFA4L3 CRYBG2 CSTA CYB5R2 DDR1 DNAH14 E2F2 EFNA3 EHF ERMP1 ESPL1 ESPN F12 FAM162A FGF11 FHIP1A G6PD GALNT14 GNG4 GPR143 GRHL1 HMGA1 IGSF9 IKBKE IL36R IRF6 IVL JPT1 JUP KCNK1 KLC3 KLF5 KREMEN2 KRT19 LAMB3 LIPM LPAR3 LRP8 LRRC8E LYPD3 MEX3A MIF MMP7 MZT2A NECTIN1 NECTIN4 NHERF1 NKAIN1 PERM1 PERP PGD PHGDH PHLDA2 PKM PKP3 PLEKHN1 PODXL2 POF1B PSMG3 PTPRF RAET1G RASL11B REEP6 RIPK4 S100A11 S100A14 S100A16 SACK1G SACK1H SDC1 SDR42E1 SEMA4B SERPINB3 SERPINB5 SFN SH3BP1 SLC2A1 SLC35F2 SMCO2 SOWAHB SOWAHC SPINT2 SPTSSB ST14 STYK1 TACSTD2 TFAP2A TLCD1 TMEM40 TNS4 TRIM16 TRIM59 TUBA1C TXNDC17 VANGL2 XDH ZNF185 ZNF750

Column: CAS-116-3066-s006.xlsx-Epic_UTDA_genes-READ
Genes (100): ABRACL ADGRG1 AMACR ANKRD22 BCAP31 C19orf33 CARD14 CDCP1 CDH3 CELSR1 CLDN1 CLDN4 CLEC5A CRYBG2 CXCL1 DHCR24 DNAH14 EBPL EFNA1 EFNA3 EHF EPHA2 ESPL1 F11R F12 FUT4 GCHFR GFPT1 GNG4 GPR143 GPR157 GRB7 HMGA1 IKBKE IRF6 ITGA2 JPT1 JUP KLC3 KLF16 KLF5 KLK11 KREMEN2 LAMB3 LIPG LIPM LRG1 LRP8 LRRC8E MAB21L4 MAL2 MEX3A MMP7 MPZL3 MYH14 NECTIN1 NECTIN4 NSDHL NUAK2 OSBPL3 PARD6B PERM1 PERP PHLDA2 PKP3 PLBD1 PLEKHN1 PODXL2 POF1B PROSER1 RAB15 REEP6 RIPK4 RPL8 S100A11 SACK1H SCEL SDC1 SEL1L3 SERINC5 SERPINB3 SERPINB5 SFN SLC16A13 SLC2A1 SLC35A2 SLC38A5 SLC44A3 SPINT2 SPTSSB ST14 SYNGR2 TACSTD2 TLCD1 TMEM40 TMSB10 TNS4 TUBA1C ZNF185 ZNF750

Column: CAS-116-3066-s006.xlsx-Epic_UTDA_genes-LUAD
Genes (81): ABCA12 ALDH18A1 AMACR ANKRD22 BMAL2 CARD14 CDA CDCP1 CDH3 CHRNB2 CHRNB4 CLDN1 CLDN4 CLIC6 COXFA4L3 DNAH14 EFNA3 EHF ESPL1 ESPN F12 FGF11 G6PD GALE GALNT14 GNG4 GPR143 HMGA1 IGSF9 IL36R IVL JPT1 KCNJ6 KCNK1 KLC3 KREMEN2 KRT19 LAMB3 LIPM LYPD3 MAL2 MEX3A MMP15 MMP7 MROH6 NECTIN1 NECTIN4 NKAIN1 PERM1 PERP PHLDA2 PKP3 PLEKHN1 PODXL2 POF1B PSMG3 REEP6 S100A14 SACK1H SCGN SDC1 SEMA4B SERPINB3 SERPINB5 SFN SLC2A1 SLC35F2 SOWAHB SPINT2 SPTSSB ST14 STYK1 TFAP2A TLCD1 TMEM61 TNS4 TSPAN5 TUBA1C TXNDC17 XDH ZNF750

Column: CAS-116-3066-s006.xlsx-Epic_UTDA_genes-COAD
Genes (70): ABCA12 ADGRG1 ANKRD22 BMAL2 CARD14 CDH3 CELSR1 CLDN1 CLEC5A CXCL1 DNAH14 EBPL EFNA3 EPHA2 ESPL1 F12 FUT4 GNG4 GPR143 GPR157 GRB7 HMGA1 ITGA2 KLC3 KLK11 KREMEN2 LAMB3 LIPG LIPM LRP8 LRRC8E LYPD3 MAB21L4 MAL2 MEX3A MMP7 MUC15 NECTIN1 NECTIN4 OSBPL3 PARD6B PERM1 PERP PHLDA2 PKP3 PLEKHN1 PODXL2 POF1B RAB15 REEP6 S100A11 SACK1H SCEL SDC1 SEL1L3 SERPINB3 SERPINB5 SLC16A13 SLC2A1 SLC38A5 SPTSSB SYNGR2 TACSTD2 TFAP2A TLCD1 TMEM40 TNS4 TUBA1C ZNF185 ZNF750
